Paper: PMC6699316
Source: Rummagene, which extracts columns of genes from supplementary tables. Genes are given as human symbols even where the study used another organism, and not in the table's order.

Column: BMRI2019-2871289.nxml--Gene_name
Caption: STL-binding glycoproteins (p < 0.05), and ten expressed upregulated glycoproteins and six downregulated glycoproteins (**Table 4**)  The protein enrichment by STL in MCN versus SCNSCNIGLL1HPPLGAPOA1APOEFGAFGGCLUITIH2ACTG1A2MIGHA1APOA2APOA4C8AHBB
Genes (16): A2M ACTG1 APOA1 APOA2 APOA4 APOE C8A CLU FGA FGG HBB HP IGLL1 ITIH2 PLG SRI
